Paper: PMC9323835
Gene lists read by software from the paper's tables and supplementary files (Rummagene). Names were converted to human gene symbols, whatever the organism studied; row order is not kept.

Column: cells-11-02142.nxml--Ribosomal_Protein
Caption: The expression levels of several ribosomal proteins in GBM have been reported (**Table 1**)  Ribosomal protein in glioblastomasRPS6RPS27RPS15ARPL34RPL5RPS11RPS16RPS18
Genes (8): RPS6 RPS16 RPL5 RPS18 RPS11 RPS15A RPL34 RPS27
